Paper: PMC9234055
Gene lists read by software from the paper's tables and supplementary files (Rummagene). Names were converted to human gene symbols, whatever the organism studied; row order is not kept.

Column: main.nxml--Nearest_neighbour_genes_based_on_tissue_AXL-RNA_expression_in_tissues
Caption: (Fig. 2a) and the 15 nearest neighbour genes of AXL were also showed in **Table 2**  Nearest neighbour genes based on tissue AXL-RNA expression in tissuesNeighbourPLS3CTSVBEND6ADAT3CETPKRT8UCHL3TTC24N4BP2VKORC1L1P2RY6NBPF20NLRP7PLD4MRPL16
Genes (15): CETP, VKORC1L1, P2RY6, BEND6, ADAT3, PLS3, TTC24, N4BP2, CTSV, KRT8, NBPF20, PLD4, MRPL16, UCHL3, NLRP7
